Source: Rummagene, which extracts columns of genes from supplementary tables. Genes are given as human symbols even where the study used another organism, and not in the table's order.

Genes (43): ACOX2, AGR3, BCAS1, BEX1, CDH13, CEACAM6, CES1, COL13A1, CYB5A, EGLN3, F13A1, F3, FBP1, FGB, FGFR4, FGG, GALNT6, GPX2, HMGA2, ID1, IFT20, KYNU, LRRC20, MGLL, MNX1, NANOS1, NUFIP2, PAX9, PCDHA6, PEX11A, PHF12, PRR15, PTHLH, RNF43, S100A7A, SAMD12, TCAP, TP53INP2, TRIM3, TSPAN15, VMA12, VMP1, ZNF385D
Column: 41419_2023_5908_MOESM22_ESM.xlsx-Sheet0-Unnamed_5
Caption: Table S13

Genes (42): ACOX2, AGR3, BCAS1, BEX1, CDH13, CEACAM6, CES1, COL13A1, CYB5A, EGLN3, F13A1, F3, FBP1, FGB, FGFR4, FGG, GALNT6, GPX2, HMGA2, IFT20, KYNU, LRRC20, MGLL, MNX1, NANOS1, NUFIP2, PAX9, PCDHA6, PEX11A, PHF12, PRR15, PTHLH, RNF43, S100A7A, SAMD12, TCAP, TP53INP2, TRIM3, TSPAN15, VMA12, VMP1, ZNF385D
Column: 41419_2023_5908_MOESM22_ESM.xlsx-Sheet0-Unnamed_6
Caption: Table S13

Genes (11): AR, CDC123, FDCSP, FOXA1, GAPDH, MYB, SCGB1D2, SCGB2A2, SOX2, SPDEF, TFF1
Column: 41419_2023_5908_MOESM10_ESM.docx-0-Table_S1_SYBR_green_primer_sequences_used_in_current_study_1
Caption: Biosystems, Foster City, CA, USA. qRT-PCR was done using primer pairs listed in Table **S1**  Table S1

Paper: PMC10338679 (part 9 of 9)
